Paper: PMC6127757
Source: Rummagene, which extracts columns of genes from supplementary tables. Genes are given as human symbols even where the study used another organism, and not in the table's order.

Column: sky263.nxml--Gene_symbol
Caption: cellular antioxidative response system were analyzed at the messenger RNA (mRNA) level via RT-qPCR (**Table 2**)  List of housekeeping genes, inflammation-related target genes, and antioxidative target genes analyzed in this studyHousekeeping genesGAPDHACTBInflammatory target genesIL-6CXCL8TNF-αIL-1βCCL2IL-10Antioxidative target genesSOD1HMOX1NQO1PRDX6GPX2 (isozyme of the glutathione peroxidase family that is predominantly expressed in the gastrointestinal tract)CAT
Genes (11): ACTB, CAT, CCL2, CXCL8, GAPDH, HMOX1, IL10, IL6, NQO1, PRDX6, SOD1
